Paper: PMC7489022 (part 2 of 2)
Source: Rummagene, which extracts columns of genes from supplementary tables. Genes are given as human symbols even where the study used another organism, and not in the table's order.

Column: 12864_2020_6968_MOESM12_ESM.xls-MExperimental_vs_PExperimental-Unnamed_1
Caption: Material 6, edgeR analysis outputs are available in supplementary material 9, 10, 11 and **12**  Additional file 12 – Output of the edgeR analysis for the Majorera Restricted and Palmera Restricted groups comparison. The Log2 Fold Change (Log2FC), Log2 of counts per million (Log2Counts), calculated P-value and FDR is shown. Raw reads for each gene in each sample are described: Majorera Restricted (ME1, ME2 and ME3) and Palmera Restricted (PE1, PE2 and PE3). NCBI gene and transcript IDs are provided. Only genes with Log2FC > 0.5 or Log2FC < 0.5 are provided
Genes (678): A2ML1 ABCA1 ABCB6 ABCB8 ABCC2 ABCC8 ABHD11 ACADM ACER2 ACKR1 ACOD1 ACOT4 ACSL1 ACSM3 ACTN2 ACVRL1 ADAM28 ADAM33 ADAM9 ADAMDEC1 ADAMTS2 ADAMTS4 ADAMTS5 ADCY7 ADM5 ADRB2 AHR AKR1B1 ALDH1A1 ALDH1A3 ALDH1L2 ALDOC ALOX12 ALPL AMIGO2 AMPD3 AMT ANGPTL4 ANLN ANO10 AOAH AOC3 APLF APOL1 ARG1 ARHGAP25 ASAH1 ASB11 ASPM ASRGL1 ATF3 ATF5 ATP1A2 ATP5MC1 ATP5ME ATP5MK ATP6V0D2 ATP6V1B1 AVPR2 B4GALNT3 B4GALT5 B4GALT6 BCAT2 BCL2A1 BDH1 BIRC5 BLNK BMP7 BPI BSG BSPRY BTK C1QA C1QB C1QTNF1 C1QTNF6 C2 C2CD2L C7 C8G CA2 CABP2 CALCRL CAMK2A CARD6 CAT CBX4 CCDC13 CCDC39 CCDC43 CCDC80 CCL16 CCL19 CCL2 CCL20 CCL23 CCL24 CCR1 CCR2 CCR4 CD180 CD1D CD1E CD44 CD68 CD84 CD93 CD96 CDC20 CDCA2 CDH20 CDH7 CDK1 CENPC CENPE CENPF CENPN CENPT CEP135 CFB CFHR5 CFI CH25H CHDH CHP2 CHRDL2 CHST11 CLDN23 CLDN3 CLDN6 CLEC4A CLEC4E CLGN CMKLR2 CNTNAP2 COCH COL12A1 COL1A1 COL25A1 COL28A1 COL9A1 COQ2 CPM CPT1C CRABP1 CRACD CRACDL CREG1 CREM CRIP3 CSF3R CTNS CTPS1 CTSB CTSC CTSK CTSS CTSZ CTTNBP2NL CXCL10 CXCL6 CYFIP2 CYTIP DCXR DEFB126 DEGS2 DES DEUP1 DHCR24 DLGAP5 DMP1 DNAI4 DNAJB1 DOCK11 DOK2 DPP4 DTL DUSP1 EARS2 ECSCR EDN1 EEF1A2 EEIG1 EIF3D EIF4E3 ELK3 ELOB ELOVL6 EMP3 ENO3 ENPP1 EPHA7 EPHB3 EPN3 EPSTI1 EPYC ERCC6L ERLEC1 ERRFI1 EXO1 EXTL1 F12 FA2H FAAH FAM110A FAM13A FAM13C FAM167B FAM78A FAT2 FBP1 FBP2 FCGRT FGD2 FGF1 FMNL3 FNDC1 FOLR2 FOXI1 FRMD8 FSCN1 FSTL4 FUT3 FXYD5 GAB3 GAL GALC GALE GALM GARNL3 GASK1B GBP5 GCGR GCNT1 GCSAM GCSH GHR GHRH GJA4 GK GLDN GM2A GMPPB GNA15 GNB4 GNG2 GPD1 GPNMB GPR160 GPR174 GPR37 GPRC5A GPT GREM1 GRIK4 GRN GSR GSTCD GUF1 HAS2 HAVCR1 HEPACAM2 HEPHL1 HILPDA HIRIP3 HIVEP1 HJURP HOMER3 HOXB3 HPCAL4 HPSE HRCT1 HSPA6 HSPB6 HSPB8 HTATIP2 HTR2A HTRA1 HUNK ICOS IFI6 IFNGR1 IFT52 IGFBP4 IGSF8 IL10RB IL13RA1 IL17RE IL1R1 IL1RN IL33 IL7 IMPDH1 INHBA INKA2 INSIG1 INSRR INTS13 IQGAP3 ITGAX ITGB2 ITM2A ITPKB JAKMIP2 JAM2 JAML JPT1 KCNIP3 KCTD14 KIF11 KIF13B KIF17 KIF18B KIF20A KIF21A KIF23 KIT KLHL14 KLK6 KPTN KRT6A LAMP3 LAPTM5 LARGE2 LCP1 LDB2 LDLR LGALS1 LGALS3 LHFPL2 LIF LIPA LMCD1 LNX1 LPO LRFN5 LRP2 LUM MAB21L3 MANBAL MAP3K13 MASP1 MAT1A MBOAT2 MCF2L2 MCOLN3 MCUB MDGA1 ME3 MEOX1 METAP2 MFAP3L MID1 MIEF2 MKI67 MKNK2 MLEC MMP1 MMP12 MMP15 MMP16 MMP19 MMP20 MMP28 MMP9 MORN3 MPEG1 MPO MPP2 MPP7 MPZL2 MROH5 MRPS23 MS4A1 MS4A8 MSH6 MSMO1 MSR1 MT2A MTMR10 MTUS1 MUC6 MX1 MXRA5 MYBPC2 MYC MYCL MYO3A MYOF NABP1 NAGA NAGK NALF2 NCAPH NCF4 NCKAP5 NDC80 NDNF NDUFA3 NEK2 NEURL1B NEURL2 NHP2 NKG7 NPHS1 NR1H3 NR2F2 NR4A1 NRP2 NUDT4 NWD2 NXPE4 OAS1 OAS3 OPRL1 ORAI1 ORC1 OSBPL3 OTULINL PABIR1 PAH PANK3 PAQR8 PARM1 PAX9 PBX3 PCLAF PCYT2 PDF PDK4 PEBP4 PEMT PER1 PER2 PFKFB4 PGAP6 PGLYRP1 PHF6 PHGDH PHLDA1 PIGR PIGZ PIK3R2 PIP5K1B PITRM1 PIWIL2 PKIB PLA2G4F PLA2G7 PLA2R1 PLEKHG1 PLEKHO1 PLTP PNLDC1 PNOC PNPLA3 POSTN PPP2R2C PPT2 PRADC1 PRDM1 PROKR2 PROS1 PSPH PTER PTGDR2 PTGER4 PTGS1 PTPN18 PTPN7 PTPRE PTPRG PTPRQ PTPRR PTPRT PTPRU PYROXD2 QRICH2 RAB32 RABGEF1 RAD51 RAMP2 RAPGEF5 RASD1 RBMS2 RELT RFX4 RGS2 RGS9BP RHOJ RHPN2 RIGI RIMS4 RIPPLY3 RNASE1 RNASE13 RNF122 RNF213 RNH1 ROBO3 RORB RRAS RRM2 RUMY1 RUNDC3A S100A3 S1PR1 SAMD9 SARDH SASH3 SBSN SCD SCEL SCGB2A2 SCIN SCPEP1 SCRN3 SDK2 SDS SDSL SEC16B SELP SEMA3G SEMA5B SERP1 SERPINB10 SERPINB13 SERPINB5 SERPINE1 SERPINE2 SESN1 SESN2 SEZ6 SFRP4 SFRP5 SFXN3 SGK1 SH2B2 SHPK SIGLEC1 SIK1 SLAMF7 SLC12A4 SLC16A1 SLC16A5 SLC25A20 SLC25A29 SLC25A34 SLC25A35 SLC26A4 SLC2A5 SLC30A4 SLC31A2 SLC35D3 SLC37A2 SLC39A11 SLC39A3 SLC40A1 SLC44A1 SLC4A11 SLC5A10 SLC6A4 SLC7A7 SLCO2A1 SLCO2B1 SLITRK6 SMAD1 SNX10 SOCS3 SORCS1 SOSTDC1 SP110 SPAG4 SPC24 SPDEF SPINK9 SPIRE2 SPN SRD5A1 SRRM5 ST3GAL5 ST8SIA6 STAC STEAP3 STK11IP STMN1 STRA6 STS SULF1 SUSD2 SUSD5 SVEP1 TAC1 TACSTD2 TAL1 TBX3 TC2N TCN2 TDRD6 TECR TECTB TENT5B TENT5C TF TFCP2L1 THBD THBS3 THBS4 THNSL2 THSD4 TIE1 TIFA TIMM10 TM4SF19 TM4SF5 TMEM106A TMEM119 TMEM130 TMEM132C TMEM44 TMEM71 TMEM97 TNC TNFRSF1B TNFRSF6B TNFSF10 TNFSF13 TOB1 TP53INP2 TPX2 TREM2 TREML1 TRIB3 TRIM44 TRIM47 TRIM54 TRIM63 TRIM7 TRPV2 TRPV5 TRPV6 TSPAN17 TTYH2 TUBB3 TXLNB TYR UBALD2 UBE2E2 UBTD1 UCHL1 UGT8 UMODL1 UNC5C VASH1 VASH2 VCAM1 VDAC3 VIM VNN1 WASHC3 WDFY4 WFDC10A WWP1 XAF1 XYLT1 ZEB2 ZFHX4 ZNF185 ZNF226 ZNF319 ZNF391 ZNF436 ZNF469 ZNF521 ZNF616 ZNF619 ZNF750 ZRANB3

Column: 12864_2020_6968_MOESM9_ESM.xls-MControl_vs_MExperimental-Unnamed_1
Caption: are available in Supplementary Material 6, edgeR analysis outputs are available in supplementary material **9**  Additional file 9. – Output of the edgeR analysis for the Majorera Control and Majorera Restricted comparison. The Log2 Fold Change (Log2FC), Log2 of counts per million (Log2Counts), calculated P-value and FDR is shown. Raw reads for each gene in each sample are described: Majorera Control (MC1, MC2 and MC3) and Majorera Restricted (ME1, ME2 and ME3). NCBI gene and transcripts IDs are provided. Only genes with Log2FC > 0.5 or Log2FC < 0.5 are provided
Genes (1429): AAK1 ABCA3 ABCB6 ABCB8 ABCC10 ABCD1 ABHD11 ABHD2 ABI3 ACACA ACADSB ACKR1 ACOXL ACP5 ACSL1 ACSL3 ACSS2 ACTA2 ACTG2 ACTN2 ADAM28 ADAM33 ADAMDEC1 ADAMTS12 ADAMTS16 ADAMTS17 ADAMTS3 ADAMTS4 ADAMTS5 ADCK1 ADCY7 ADIPOQ ADIPOR2 ADM5 AEN AFMID AGA AGBL5 AGPAT4 AGR2 AGRN AHR AIFM1 AIP AK1 AK3 AK8 AKAP4 AKR1A1 AKT1S1 ALCAM ALDH18A1 ALDH1A1 ALDH1A3 ALDOC ALOX15B AMACR ANAPC13 ANGPT2 ANGPTL1 ANGPTL5 ANKRD13C ANKRD35 ANKRD44 ANKS1B ANO4 ANP32A ANP32E ANPEP ANTXR1 ANTXR2 AOAH AOC1 APBB1IP APLN APLP1 APOD APOE APOL1 AQP1 AQP5 AQP7 ARAF ARAP2 ARG2 ARHGAP20 ARHGAP25 ARHGAP30 ARHGAP44 ARHGAP8 ARHGEF2 ARID4B ARL10 ARL4C ARNT2 ARRDC2 ARSD ARSG ART3 ASPA ASPN ASRGL1 ATG9A ATOX1 ATP11C ATP13A1 ATP13A2 ATP13A4 ATP1B1 ATP2A2 ATP2B3 ATP5F1B ATP5MC1 ATP5MK ATP6V0D2 ATP6V1B1 ATP6V1B2 ATP6V1C2 ATP7B AZIN1 B4GALNT3 B4GALT5 BACH2 BANK1 BATF BCAP31 BCKDHA BCL3 BCL6 BDH1 BFSP2 BHLHE41 BICC1 BLNK BMI1 BMP2 BMP3 BOLA3 BPI BRWD1 BSCL2 BSG BTD BTG1 BTK C1QTNF1 C1R C1S C5 C5AR1 C7 CA2 CAB39L CACNA1G CADM3 CAMK2G CAPN6 CARD11 CARS1 CBFA2T3 CBL CBX7 CCDC102B CCDC112 CCDC152 CCDC157 CCDC28A CCDC3 CCDC6 CCDC8 CCDC80 CCDC86 CCDC88B CCDC9 CCL14 CCL16 CCL19 CCL2 CCL4 CCL5 CCN1 CCN4 CCR1 CCR2 CCR4 CCR5 CD151 CD177 CD180 CD1E CD2 CD247 CD300A CD300LF CD320 CD37 CD3E CD3G CD44 CD47 CD53 CD6 CD68 CD84 CD99L2 CDC34 CDC42EP3 CDCA3 CDH13 CDH23 CDH4 CDK16 CDK19 CDK8 CDKN1A CELF2 CEMIP2 CEP162 CEP164 CEP85 CFAP251 CFB CFI CH25H CHCHD2 CHDH CHI3L1 CHL1 CHN2 CHORDC1 CHP1 CHPF2 CHPT1 CHRDL2 CHRM1 CHRNE CHST11 CHST6 CIDEC CILP CITED2 CLCA2 CLCA4 CLCN3 CLCN4 CLDN15 CLDN6 CLEC1A CLEC4A CLEC4E CLEC4G CLEC6A CLEC7A CLGN CLN6 CLU CMKLR2 CMTM3 CNN1 CNN2 CNTFR CNTNAP1 CNTRL COA8 COASY COBLL1 COCH COL17A1 COL1A1 COL27A1 COL4A1 COL4A2 COL4A4 COL5A2 COL5A3 COL6A6 COL8A1 COL9A1 CORO1A COTL1 CPM CPNE9 CPPED1 CPXM1 CPXM2 CR2 CRABP2 CRACR2A CRADD CRAT CREG1 CRIP3 CRLF2 CRLF3 CRYAB CRYGS CSAD CSF3R CSN1S1 CSN2 CSN3 CSTB CTNS CTPS1 CTSB CTSC CTSH CTSK CTSS CTSW CTSZ CTTNBP2NL CUEDC1 CUEDC2 CUTA CWC22 CX3CR1 CXCL10 CXCL16 CXCL6 CXCL8 CXCR2 CXCR4 CXXC5 CYBRD1 CYGB CYSLTR1 CYTIP CYYR1 DBI DDAH1 DDC DDO DDOST DDX18 DEFB126 DEGS1 DENND2A DGAT2 DGKA DHCR24 DHCR7 DHRS12 DHTKD1 DKK1 DKK3 DKKL1 DLL4 DLX3 DMP1 DMPK DMXL2 DNAJA1 DNAJB12 DNAJB13 DNAJC1 DOCK10 DOCK2 DOCK3 DOCK7 DOK2 DPAGT1 DPEP3 DPH7 DPT DPYSL2 DQX1 DRAM1 DRD5 DUSP1 DUSP12 DUSP16 DUSP2 DUSP22 DUSP26 DXO DYRK1B EBI3 EBP EBPL ECM1 ECM2 ECSCR EDEM2 EEF1A2 EFHD2 EGLN3 EGR1 EGR2 EHHADH ELN ELOVL1 ELOVL4 ELOVL6 ELOVL7 EMB EML4 ENDOD1 ENHO ENO2 ENPP1 ENPP5 ENTPD5 ENTREP1 ENTREP3 EOMES EPB41L3 EPHX1 EPS8L1 ERBIN ERG ERLEC1 ERRFI1 ESPN ESR2 EVI2A EVI2B EXOC4 EXPH5 EYA1 F13A1 F3 F5 F8 FABP3 FABP7 FADS1 FAM110D FAM117A FAM161B FAM167B FAM78A FAP FASLG FASN FASTK FBLN2 FBLN7 FBN1 FBP2 FBXO6 FCAMR FCER1G FCGRT FCHSD1 FCRL6 FDPS FERMT3 FGD2 FGD6 FGF7 FGFR4 FGGY FIBIN FILIP1 FKBP11 FLACC1 FLI1 FLNA FLT3LG FMNL3 FNDC5 FOLR2 FOS FOSL2 FOXI1 FOXRED1 FREM1 FRK FRMD8 FRMPD2 FSTL4 FUCA1 FUCA2 FUT3 FYB1 G3BP1 GAA GABPB1 GABRA3 GABRB3 GADD45A GALE GALM GALNT15 GALNT6 GAR1 GARNL3 GAS7 GASK1B GATA6 GATM GCK GCSH GDE1 GDF6 GDF9 GFPT2 GFRA3 GGH GGT6 GHR GIMAP1 GIMAP5 GIMAP8 GK GLCCI1 GLDN GLS GM2A GMPPB GNA15 GNG7 GNGT2 GNPDA1 GORAB GOT1 GPAA1 GPATCH4 GPD2 GPHN GPM6A GPNMB GPR137B GPR160 GPR174 GPR18 GPR34 GPR37 GPR83 GPT2 GPX2 GPX4 GREM1 GRSF1 GRWD1 GSS GSTZ1 GULP1 GZMH HACL1 HAGHL HAVCR1 HAVCR2 HBEGF HCLS1 HCST HDAC11 HENMT1 HEXA HGF HGSNAT HHIPL2 HINT2 HIVEP3 HK3 HM13 HMCN1 HMCN2 HMGB3 HMGCR HMOX1 HNRNPH3 HOMER3 HPCAL4 HSD17B11 HSD17B12 HSD17B4 HSD17B7 HSF2BP HSP90AA1 HSPA6 HSPB2 HSPB6 HTATIP2 HTRA1 HYAL2 HYAL4 IARS2 ICAM1 ICAM3 ICOSLG IDH1 IDI1 IDO1 IFIT5 IFNAR2 IGF2 IGFBP3 IGFBP4 IGFBP6 IGFBP7 IKZF1 IKZF3 IL10RA IL16 IL18 IL18RAP IL1B IL1RN IL2RA IL2RG IL6R IL7R IMPDH1 INCA1 INHBB INPP5D INSIG1 INTS8 IRF6 IRF8 ITGA11 ITGA2 ITGAX ITGB2 ITGB6 ITGB8 ITGBL1 ITIH4 ITK ITPKB ITPR1 ITPRIPL1 IVD IVL IVNS1ABP JADE2 JAK3 JAKMIP2 JAML JDP2 JMJD6 JPT1 JUN JUNB KANK4 KCNC3 KCND1 KCND2 KCNIP3 KCNK1 KCNN4 KCTD1 KCTD12 KCTD14 KDELR3 KERA KIAA1549 KIAA1755 KIF13B KIF1C KIF7 KIRREL3 KIT KL KLF11 KLF12 KLF7 KLHL3 KLHL5 KLHL6 KRT18 KRT24 KRT6A KRT7 KRTCAP2 KRTCAP3 KY LACTB2 LALBA LAMA4 LAMB3 LAMB4 LAMP3 LAPTM5 LARGE2 LBR LCP1 LDHA LDLR LEP LETM1 LGALS3 LGALS7 LGALS7B LHB LHFPL6 LIF LILRB5 LIMD2 LIPA LIPG LMF2 LMNB1 LOXL1 LOXL3 LOXL4 LPAR6 LPCAT3 LPGAT1 LPO LRP4 LRP8 LRRC31 LRRC3B LRRC45 LST1 LTBP4 LY75 LYPD5 LZTFL1 MAMDC2 MAML2 MAN1B1 MAN2A1 MAP1A MAP1B MAP2K4 MAP3K13 MAP3K15 MAP3K8 MAPK13 MARCKSL1 MARVELD3 MCF2L2 MCM10 MCM4 MCM7 MCOLN3 MCU MCUR1 MDGA1 ME1 MECR MEDAG MEF2C MEOX1 MEP1B MERTK MFAP4 MFAP5 MFGE8 MFSD12 MFSD6 MGAT4A MGAT4B MGME1 MGST3 MICAL1 MIDEAS MIEF2 MIMS2 MKNK2 MLPH MMAB MMACHC MMP1 MMP11 MMP12 MMP14 MMP15 MMP19 MMP2 MMP27 MMP9 MOSPD1 MPDU1 MPEG1 MPG MPHOSPH10 MPO MPV17 MPZL2 MRAP2 MREG MS4A1 MS4A7 MSLN MSMO1 MSR1 MSTN MSTO1 MT-ATP6 MT-ATP8 MT-CO1 MT-CO2 MT-CO3 MT-CYB MT-ND1 MT-ND2 MT-ND3 MT-ND4 MT-ND4L MT-ND6 MTARC1 MTARC2 MTCH2 MTUS1 MUC15 MUC20 MUC6 MUCL1 MUSTN1 MVD MVK MXRA8 MYBPC2 MYBPH MYC MYCBPAP MYCL MYH2 MYH7B MYL3 MYLIP MYO1F MYOC MYORG NAAA NABP1 NAGK NAP1L1 NAPSA NAXE NBAS NCF2 NCKAP1L NCKAP5 NCKIPSD NCMAP NDNF NDRG1 NDUFA1 NDUFA10 NDUFA3 NDUFA5 NDUFA7 NDUFB6 NDUFC2 NDUFS3 NDUFS7 NDUFS8 NDUFV1 NEB NEK4 NFAM1 NFE2 NFIB NFKBID NFKBIZ NGEF NHERF2 NID1 NIPAL2 NKAIN2 NKG7 NMNAT2 NMRAL1 NOLC1 NOP53 NOP58 NOTCH1 NPHS1 NPR3 NR1H3 NR2C1 NR2F2 NR5A2 NR6A1 NREP NRF1 NRP2 NSDHL NSL1 NUAK1 NUCB1 NUCB2 NUDT4 NUDT9 NUP153 NUP58 NXPE2 NXPE4 NYAP2 OAF OBSCN ODC1 OGDH OGFOD3 OGN OLFML3 ORAI1 ORAI2 OSBPL1A OSMR OTUD1 OXTR P2RY12 P2RY2 PADI2 PAEP PAK3 PANK3 PAPSS2 PAQR5 PAQR8 PARP2 PARP8 PAWR PBX1 PC PCCB PCDHGA5 PCK2 PCNX2 PCOLCE PCOLCE2 PCP4 PCP4L1 PCSK1 PCSK7 PCYT2 PDCD1LG2 PDE4B PDE4D PDE6A PDE7A PDE7B PDF PDGFRA PDGFRB PDHB PDP2 PDPN PEBP4 PELI1 PEMT PER1 PGAP6 PGF PGLYRP1 PGM5 PHACTR1 PHC2 PHGDH PHIP PHKG1 PHKG2 PHLDA1 PI16 PIGK PIGO PIGR PIGT PIGZ PIK3AP1 PIK3R2 PIM1 PINK1 PIP5K1B PIPOX PKIB PLA2G4F PLA2G7 PLA2R1 PLAT PLAUR PLB1 PLD2 PLEK PLEKHB1 PLEKHG6 PLEKHH1 PLEKHO1 PLIN4 PLK5 PLOD2 PLRG1 PLTP PLXDC2 PLXNB3 PLXNC1 PNLDC1 PNPLA3 POC1A POLD2 POMT1 POMT2 POSTN POU2F2 PPIF PPP1R15A PPP1R16A PPP1R9A PPP2R2B PPT2 PRADC1 PRDM1 PRELID3A PRELP PREX1 PRG4 PRKAR2B PRKCB PROM1 PROM2 PRRX2 PRSS27 PRUNE2 PSMB10 PSMB8 PSMB9 PSPH PSTK PSTPIP2 PTAFR PTGER3 PTGER4 PTGES2 PTGES3 PTK6 PTPN12 PTPRC PTPRE PTPRG PTPRZ1 PTRHD1 PTX3 PVALB PWP2 PYGB PYM1 QKI QPCT QSER1 RAB15 RAB31 RAB38 RAB3D RAB3IL1 RAC2 RAC3 RAMP3 RANBP17 RANGRF RAPGEFL1 RARG RARRES1 RASD1 RASEF RASGRP3 RASSF2 RASSF7 RBM19 RBM3 RBMS1 RBMS3 RBP2 RCSD1 RDH11 RECQL REEP1 REEP6 RELN REM1 RENBP RET REXO2 RFT1 RFX4 RGS1 RGS10 RGS2 RGS3 RGS4 RHOJ RHOV RILP RIN2 RIPOR2 RNASE1 RNF103 RNF122 RNF123 RNF181 RNFT2 RPA3 RPN2 RPP25L RPS2 RPS6KA1 RRN3 S100A1 S100A12 S100A13 S100A2 S100A8 S100A9 S1PR1 S1PR4 SAA4 SACK1B SAMD12 SAMHD1 SAMSN1 SARDH SARM1 SASH1 SASH3 SATB1 SAV1 SBNO2 SBSN SCARA3 SCCPDH SCGB2A2 SCIN SCNN1B SCPEP1 SDC2 SDC4 SDCBP SDF2L1 SDHA SDHD SDSL SEC11C SEC14L3 SEC31B SEC61A1 SELENBP1 SELENOS SELP SEMA3B SEMA3C SEMA3E SEMA6B SEPTIN6 SERHL2 SERINC2 SERP1 SERPINA11 SERPINA5 SERPINE1 SERPINE2 SERTAD4 SERTM1 SETD7 SEZ6 SFPQ SFRP1 SFRP5 SFXN2 SGK1 SGMS2 SGPL1 SH2D3A SH2D3C SH3BGRL2 SH3BP2 SH3KBP1 SH3PXD2B SHCBP1 SHPK SHQ1 SHROOM1 SHROOM2 SIGLEC5 SIRPB2 SIT1 SKIC2 SLA SLAMF6 SLAMF7 SLC10A1 SLC10A4 SLC10A6 SLC12A8 SLC15A3 SLC16A1 SLC16A5 SLC16A7 SLC17A9 SLC25A1 SLC25A12 SLC25A21 SLC25A26 SLC25A35 SLC25A4 SLC25A5 SLC27A4 SLC28A3 SLC29A1 SLC2A12 SLC2A3 SLC2A5 SLC2A9 SLC34A3 SLC35B1 SLC35D2 SLC37A2 SLC39A7 SLC39A9 SLC46A2 SLC47A2 SLC49A4 SLC4A11 SLC52A2 SLC66A1 SLC6A20 SLC7A7 SLC7A8 SLC9A6 SLC9A8 SLCO2A1 SLPI SMAD1 SMAD9 SMARCC2 SMKR1 SMTN SMYD3 SNED1 SNRPF SNX21 SOCS3 SOD3 SORL1 SP110 SP4 SPARC SPCS1 SPEF2 SPHK2 SPI1 SPIDR SPINK9 SPIRE2 SPNS3 SPOCK2 SPRED1 SPTLC3 SQLE SRGN SRPK2 SRRM5 SRSF7 SS18 SSB SSR3 SSR4 ST3GAL4 ST3GAL5 ST6GALNAC2 STAC STARD13 STC1 STC2 STMN4 STRA6 STS STX6 SUCLG1 SULF2 SUOX SUPT3H SURF1 SUSD1 SUSD3 SUSD5 SVEP1 SWAP70 SYT3 TAGAP TAGLN TBC1D2B TCF3 TCOF1 TDP1 TDRD6 TEAD2 TECR TECTB TES TESK2 TFEC TGFBI TGIF1 THBS3 THRSP TIAM1 TIMD4 TIMM10 TINAGL1 TIPE2 TKT TLCD1 TLN2 TLR1 TLR3 TLR7 TLR8 TLR9 TM4SF19 TM7SF2 TM7SF3 TM9SF4 TMC8 TMED3 TMEM106C TMEM130 TMEM132C TMEM205 TMEM208 TMEM234 TMEM25 TMEM252 TMEM255A TMEM51 TMEM53 TMEM79 TMEM88 TMEM97 TMPRSS11E TMPRSS2 TMTC1 TMTC4 TNFAIP3 TNFRSF13C TNFRSF18 TNFRSF1B TNFSF13 TNFSF4 TNFSF8 TNXB TONSL TP53I13 TP53INP1 TP53INP2 TP63 TPM2 TPPP2 TRAF4 TRAM1 TRAPPC3L TRARG1 TREM2 TREML1 TRIM54 TRIM6 TRIT1 TRPM2 TRPV2 TRPV5 TRPV6 TSLIG3B TSPAN6 TSPAN7 TST TSTD1 TTC23L TTC38 TTC39B TTC7A TUBA8 TUBB3 TXK TXLNB TXNL1 TYR TYROBP UCHL1 UCHL3 UFL1 UPK2 UROS VANGL2 VEGFB VEGFD VGLL1 VIL1 VKORC1 VMA22 VMAC VNN1 VNN2 VWA5A VWA8 WAS WDHD1 WDR12 WDR13 WDR17 WDR19 WDR3 WDR72 WDR75 WFDC1 WIPF1 WNT5A XAF1 XG YIPF6 YKT6 YPEL4 ZC3H12A ZC3H12C ZEB1 ZEB2 ZFP36 ZFP36L1 ZFP82 ZHX3 ZMPSTE24 ZNF143 ZNF2 ZNF274 ZNF304 ZNF385A ZNF391 ZNF469 ZNF512 ZNF521 ZNF532 ZNF608 ZNF696 ZNF697 ZNF852

Column: 12864_2020_6968_MOESM2_ESM.xlsx-Suppl_table_2-Unnamed_1
Caption: Of the **2**  Additional file 2. List of differentially expressed genes between Majorera Control vs. Palmera Control. The Log2 Fold Change (Log2FC), Log2 of counts per million (Log2Counts), calculated P-value and FDR is shown. Raw reads for each gene in each sample are described: Majorera Control (MC1, MC2 and MC3) and Palmera Control (PC1, PC2 and PC3)
Genes (10): CD109 CIT CPXM2 DPP4 GABRB1 IL6R LIPG POSTN RGS4 RNASE1

Column: 12864_2020_6968_MOESM8_ESM.xlsx-Expression_profiles-Unnamed_1; 12864_2020_6968_MOESM8_ESM.xlsx-Correlation_RNA-Seq_qPCR-Unnamed_1; 12864_2020_6968_MOESM8_ESM.xlsx-Correlation_RNA-Seq_qPCR-Unnamed_5
Caption: RT-qPCR is depicted for six randomly chosen genes (DPP4; ELOVL6; GK; LIPG; RNASE1 and LOC1021**8**)  Additional file 8. – Details of the primers built for reference and candidate genes to be used in RT-qPCR, expression values from RNA-Seq and qPCR used for expression profiling and correlation analysis
Genes (5): DPP4 ELOVL6 GK LIPG RNASE1

Column: 12864_2020_6968_MOESM3_ESM.xlsx-Suppl_3-Unnamed_1
Caption: Of the 24,260 genes found as output of the RSEM analysis, 97**3**  Additional file 3. List of differentially expressed genes between Majorera Control vs. Majorera Restricted. The Log2 Fold Change (Log2FC), Log2 of counts per million (Log2Counts), calculated P-value and FDR is shown. Raw reads for each gene in each sample are described: Majorera Control (MC1, MC2 and MC3) and Majorera Restricted (ME1, ME2 and ME3)
Genes (71): ACKR1 ACP5 ACTG2 ADAMDEC1 ADIPOQ AGR2 ANPEP APOD ASPN ASRGL1 C5AR1 C7 CD37 CD68 CNN1 CPXM2 CTSK CTSS CXCR4 CYGB CYTIP EGLN3 ELOVL6 ENPP1 F3 GK GPNMB HHIPL2 HMOX1 HSD17B11 IGFBP6 LALBA LAPTM5 LGALS3 LPO MEDAG MFAP5 MMP14 MSR1 MUCL1 MYCL NGEF NKG7 NXPE4 OGN OLFML3 PI16 PLOD2 PRELP PRG4 RARRES1 RFX4 RGS1 RGS2 RGS4 RNASE1 S100A12 SCGB2A2 SELENBP1 SGMS2 SLC35D2 SPIRE2 SUSD1 SVEP1 TM7SF2 TONSL TP53INP2 TREM2 TRPM2 TSTD1 WNT5A
